Gene lists read by software from the paper's tables and supplementary files (Rummagene). Names were converted to human gene symbols, whatever the organism studied; row order is not kept.

Genes (214): SH3BP5, CTNND1, SDC2, EPHA2, HSPD1, BCAR3, FHL2, ING3, PHC3, ITGB5, PPBP, ITGA4, ITGB3, ITGAV, HSPB1, ITGA9, YES1, YWHAE, DERL1, SACS, HNRNPF, VCAM1, ATP2A2, APOA1, HTRA1, FGA, DNAJA2, GARIN5B, ILK, NF2, HNRNPK, ACTL6A, APOC2, SFN, MORF4L1, ACBD3, TLN1, INO80D, KRT14, RUVBL1, CKAP4, EIF2B3, TIAM1, CHKB, ATXN10, IGDCC4, INO80, KRT5, TUBB, PEX19, ITGA6, APOC1, HSPG2, TRIM29, RAB8B, CDCP1, RANBP2, COL3A1, HSPA5, RYR2, DNAJA3, TLN2, SHC1, BCAR1, AGA, PRSS3, CFB, PTK2, FASTKD4, CFH, XPOT, PXN, TUBA1A, KRT17, S100A11, CSE1L, EPC1, MCRS1, AP1M1, VEGFD, DCD, LUM, ANXA5, ZNHIT1, OBSL1, APOA2, ALB, CANX, FN1, KIAA0232, ACTR5, ITGA1, ACTR6, PKD1, AMPD3, SYK, KRT16, FLNB, PLA2G4F, KRT6A, CCN1, CST3, CAPN1, EPHB4, KRT9, SETX, OR3A2, MMP9, TGFB1, YWHAZ, SMURF2, COL1A2, SLC25A5, GFAP, MYOC, EEF1A1, MIA2, TXN, H1-4, KAT5, HSPA9, MRGBP, DNAJA1, UBB, OR8D2, GSN, EGFR, SLC3A2, TTR, ACTN1, THBS1, ST13, KRT13, COL1A1, F2, EAF1, ITGB1, LGALS3BP, HSPA8, TCF3, SPARC, C4A, F7, HSPA1A, HNRNPH1, PTK2B, IGF1R, EFNB1, IGL, ETF1, PI4KA, PRKCA, KRT1, YWHAB, FBXO2, ACTR8, GOLGB1, FLNA, ITGA2, SERPING1, SCAF1, TSC22D1, APOC3, LRRC59, NCOA3, GRB2, C1QBP, INO80E, VPS72, CRB1, PLEC, TGM2, ITIH1, SRCAP, ACTN4, CD36, AHSG, BRD8, FLT4, MAG, QTRT2, EXOC6, CRK, KRT6B, DMAP1, MAPK1, CTNNA1, PF4V1, ERBB2, TGOLN2, HSP90AB1, APOA4, PCDH1, TNK2, GOLGA3, GIT1, CFD, ZNF292, ARHGAP5, PPP2CA, PKP2, RUVBL2, HPX, YEATS4, KRT10, KPNB1, TTPAL, YWHAQ, ARF1, SLC25A3, INO80B, CAV1, EPC2, STAT3
Column: pone.0034307.s003.doc-0-Primary_nodes
Caption: nodes. This intersection consisted of 12 primary nodes and 210 secondary nodes connecting them (**Table S2**)  Proteins found in the intersection of TULV-NSs- and PUUV-NSs-linked nodes. (DOC)  Click here for additional data file

Genes (61): MYL2, ARFIP1, FLI1, MAMDC4, MEST, SLC30A1, KRT14, RNF182, DOHH, GNB4, COLEC12, AP1M1, CTSE, TSPAN18, GNB2, DEF8, ALB, PBLD, COPS5, COL5A1, ITGB1, PEX5, DMWD, STMN2, CIAO2B, SERTAD1, DLK1, COL3A1, FSCN1, FECH, TRPM5, SPARC, BAG3, PXN, DNAJB4, AFP, PSMB1, AHSG, AOC2, ACBD3, ATP1B2, NRBP1, CREB3L2, SCD5, MMP14, ITGB5, ACTR5, PCDHGA4, MAP1B, CPE, SPTBN1, LOX, TNNT2, WTIP, DSC2, HMGN2, SYPL1, DNAJC21, COL1A2, CLTC, EEF2
Column: pone.0034307.s002.doc-0-Gene_name
Caption: data were not available for humans and Mus musculus was used instead (noted in **Table S1**)  Proteins found in the Y2H screening. (DOC)  Click here for additional data file

Paper: PMC3323627
